Source: Rummagene, which extracts columns of genes from supplementary tables. Genes are given as human symbols even where the study used another organism, and not in the table's order.

Genes (17): SLIT2, TK1, BIRC5, AXL, CCN1, CRIM1, COL4A3, SHCBP1, SGK1, FGF2, AMOTL2, DDAH1, SERPINE1, ANKRD1, ECT2, CCN2, DLC1
Column: fonc-10-612802.nxml--Gene
Caption: suppresses genes related to apoptosis in a variety of cell types (67, 94). In **Table 1**  Selection of YAP/TAZ-regulated genes involved in (tumor) angiogenesisCYR61ANKRD1CTGFAMOTL2FGF2SLIT2DLC1SERPINE1CRIM1AXLBIRC5SHCBP1SGK1DDAH1TK1TGFB-2ECT2COL4A3

Genes (46): FSCN1, RRM2, DDAH1, BUB1B, JPH1, CRIM1, CCL20, MCM5, BIRC5, CCN1, SGK1, SERPINE1, CCN2, AMOTL2, MYBL2, CLSPN, ECT2, PHGDH, AMIGO2, SLIT2, LMNB1, DLC1, TEAD4, AXL, COL4A3, TGFB2, CDH2, ANKRD1, PRSS23, CDC20, BCL2L1, TK1, SHCBP1, NDRG1, MCM2, HMMR, UHRF1, TOP2A, ETS1, GADD45B, MCM3, FGF2, CDCA7, IGFBP3, TNS1, ADAMTS1
Column: Table_1.xlsx-Gene_list-Endothelial_YAP_TAZ_gene_signature
Caption: 244, 245. For an overview of all YAP/TAZ target genes from these studies, see **Supplemental Table 1**  Click here for additional data file

Genes (57): APH1A, SMAD9, CRIM1, MOV10, CCN2, FGF2, DDAH1, AMOTL2, TK1, ACVRL1, HEY2, SHCBP1, JAG2, SERPINE1, TLE3, ANKRD1, TNRC6B, INHBB, SMAD7, FLT1, HES1, BMPR2, CCN1, TLE2, DLL1, TGFB2, ACVR2B, SMAD1, AXL, ID1, MAML3, BIRC5, LFNG, DLL4, TGFBR2, HDAC5, MAPK3, FBXW7, ARRB1, CDC20, THBS2, NUMB, ID3, TGFB3, RFNG, SMAD6, HEY1, GADD45B, ECT2, SLIT2, DLC1, TGFB1, HDAC1, SGK1, ZEB2, GJA5, TBL1XR1
Column: Table_1.xlsx-RAW_data-Endothelial_studies
Caption: 244, 245. For an overview of all YAP/TAZ target genes from these studies, see **Supplemental Table 1**  Click here for additional data file

Genes (32): VCAM1, AMIGO2, FSTL3, CCN2, LAMC2, TGFB2, GREM1, CCL2, SELE, CCL20, CXCL8, IL6, NRARP, CXCL6, ICAM1, PCDHGA9, EBI3, CXCL1, HOXA7, CLDN1, CLDN14, CXCL3, CCR10, CXCL2, CSF3, APBA1, SDC4, ANKRD1, ICAM4, ETS1, CCN1, CSF2
Column: Table_1.xlsx-RAW_data-Unnamed_1
Caption: 244, 245. For an overview of all YAP/TAZ target genes from these studies, see **Supplemental Table 1**  Click here for additional data file

Genes (57): ITGB2, ITGB5, HEXB, GLS, BIRC5, CENPF, TNS1, STMN1, PDLIM2, SERPINE1, TK1, ECT2, DAB2, HMMR, GGH, CAVIN2, CCN2, AMOTL2, TGM2, DDAH1, PHGDH, CCN1, FSTL1, TOP2A, TGFB2, FGF2, DLC1, THBS1, FLNA, SHCBP1, BICC1, SGK1, GADD45B, MDFIC, GAS6, MARCKS, SCHIP1, EMP2, ANKRD1, TSPAN3, ETV5, AGFG2, CRIM1, SH2D4A, NDRG1, CDKN2C, ASAP1, COL4A3, SLIT2, FSCN1, TNNT2, AXL, LHFPL6, PMP22, DUT, CDC20, DUSP1
Column: Table_1.xlsx-RAW_data-Other
Caption: 244, 245. For an overview of all YAP/TAZ target genes from these studies, see **Supplemental Table 1**  Click here for additional data file

Genes (493): BMP7, CDC6, MT1E, SPC25, PCSK6, INPP4B, MCM8, TMEM37, H4C13, TNFRSF12A, RRH, CXCL10, MCM10, MMD, IQGAP3, FGF2, ASF1B, XRCC3, EOGT, DQX1, DDAH1, S100A7, FERMT2, STX2, SPAG1, BRIP1, HIPK2, KIF15, CDC45, GBP2, E2F1, ZWINT, RMI2, ALG10, IKBIP, HELLS, ORC1, ADAM12, IFNE, DONSON, ZC3HAV1L, AKR1B10, CENPK, RFC3, PCDHB14, MELK, AGR2, SEMA4C, ARHGAP29, KRT80, SLFN11, DBP, TEAD4, MMP12, CSRNP3, FAM111B, SASS6, OCLN, CHAF1A, RAD54L, FNIP2, GLIPR1L2, CISD2, SLF1, EXOC5, SLC12A2, VKORC1L1, MCM2, PLXDC1, TICRR, PSMC3IP, CLEC2B, STC1, AMIGO2, ORC6, WNT4, CXCL16, FIGN, CEP78, MACIR, UBASH3B, AP1S2, UBXN8, TMPRSS11A, CTPS1, MCM3, SESN3, ATAD5, SERPINB2, GRK4, ALOXE3, BICC1, CBLN3, FANCB, FEN1, IMPA2, SIDT1, SOD2, IGFL1, GJC1, CCBE1, PGLYRP4, SNX10, FKBP5, WFDC2, AMTN, CABYR, BUB1B, ZC3H12A, CCN2, AOX1, CTBS, WFDC5, CHRNB1, DAPP1, ANKK1, VGLL1, NRG1, ST8SIA1, CDCA7, CCDC88A, TEX30, HROB, OSR2, SRGAP1, CDK2, TCF19, COMMD10, GRAMD1C, SHLD1, TYMS, DTL, RNASEL, HASPIN, GALNT3, FADS1, HDGFL3, GINS4, AKR1C2, CCDC80, GNB4, INHBB, SHROOM3, KIF24, TNC, SPON2, THBS1, H1-5, GINS2, KCNRG, SH3YL1, CAPNS2, KRT10, SLIT2, RAD54B, S100A9, BTG3, SOX2, SPRR4, HOXA2, PDLIM2, STC2, CDC50A, CHRNA5, DESI2, HEG1, HTR1D, NCAPH, RHOBTB3, ADHFE1, B4GALT4, ARHGAP42, GSDME, CTNNAL1, CEMIP2, MSMB, KAT2B, DZIP3, CCSAP, BGN, CHKA, LRATD2, SOX9, FAM151B, CCDC190, RASGEF1B, IL36G, HAUS8, C11orf65, PLA2R1, KRT1, NUP35, FOXF2, NEMP1, SLITRK6, FMO4, CPA4, SLC25A42, TMEM200A, H1-2, ACOD1, MYBL1, TMEM97, NHSL2, JPH1, FLRT3, XRCC2, NGF, ESCO2, PTPRS, PCDH7, NCAPG, PRR5L, PGLYRP3, MYBL2, GPR176, OLFML3, SSPN, RRM2, SGK1, PRDM1, MCM5, BRCA1, COL12A1, H4C3, PTPN21, RBL1, PBK, NAV3, PGBD3, RAD51, ALDH1A3, CAVIN3, NT5E, PRSS23, MYEOV, RAD51AP1, CKAP2L, FANCA, GMNN, SGMS2, GLIS3, LRR1, RFC4, WDHD1, DAPL1, MMGT1, BBOF1, LRP8, ALPK1, CCNE2, ABCC4, BRCA2, SLC43A2, PRXL2A, CORO1A, MOCOS, SHCBP1, PCNA, GPX2, B3GLCT, POFUT4, IGFBP2, CSF2, SLC41A2, DENND6A, CLTRN, DYNC2LI1, IL1R2, ERCC6L, AGPS, DCLRE1B, BNIPL, SPC24, MFAP5, GINS1, MMS22L, GRAMD2B, IGFBP3, CORO2A, DENND5B, FIRRM, H2AC17, POLE2, ZNF664, TBC1D4, ADAMTS1, SKA3, CDC25A, YAP1, LIFR, CCNF, S100A12, PCDHB13, BCAT1, FOXP2, CFB, KCNQ5, BLNK, CEP152, KRTDAP, AURKA, XBP1, KLHL5, IL6R, CXCL14, NPR3, ENC1, CLIC2, CLEC7A, NOCT, NCAPD3, ZBTB38, SEMA3A, PHACTR2, CHAC2, EIF5A2, RRP15, KLK7, ATAD2, MMP10, H2AC15, DCBLD2, CCN1, C4orf46, ANKRD1, KLHL2, PM20D2, ZP4, RNF152, KLK9, CHAC1, PI3, UAP1, H2AC21, PTPRZ1, ZNF846, NLRP10, TDP1, MMP1, PLSCR4, C18orf54, IL24, KLHL4, TTLL1, PCDHB10, IL13RA2, FIGNL1, SACS, MEST, BIRC5, AAMDC, TSPAN2, AP1S3, FAM216A, TRIB2, MACC1, FANCD2, MARCHF4, KIAA0040, PUS10, TIGD2, NCF2, CENPI, AXL, FZD2, AP4E1, DNA2, H2AZ2, NR2F2, PBX3, PI15, DSCC1, PLK4, ANGPT1, ERV3-1, PAM, HTATSF1, RGCC, CCL20, JUN, SLC2A3, C10orf88, HSPA4L, FANCI, WDR76, LARGE2, RUNX2, DSN1, ATP8A2, AUNIP, CHAF1B, GPCPD1, EXO1, SGO1, POMK, CDH2, CD36, S1PR3, DDIAS, CHML, H3C8, BLM, CDK14, ETS1, BCL7A, NPL, SERPINB3, ATP13A3, NEURL1, DLX5, S100A7A, WWTR1, WWC1, TXNRD3, BCL2L1, KIF14, QKI, ASNS, CDCA5, H2AC4, CTSO, DEMA1, PCNX4, SAMD4A, H2BC15, P3H2, PSAT1, NR4A2, KRTAP2-3, PLA2G4A, ROR1, SUV39H2, ACLY, B4GALT6, FRMD5, REEP3, ZNF146, SKA1, CLCA2, CCNJL, ZWILCH, POLQ, VGLL3, LMNB1, FSTL1, ZNF367, BARD1, PCDHB15, STAMBPL1, UHRF1, NOL9, NUPR1, AMOTL2, FAR2, PLCB4, E2F7, SACK1D, LAPTM5, ARHGAP11A, PCDHGB3, KLHDC8B, EDN1, LCE3D, KNL1, SPINK7, RSL24D1, TEAD1, MXI1, ANXA3, LRRC7, CLN6, DIAPH3, TINAGL1, CENPU, PDK1, SLC39A8, MCM6, TRIP13, NUAK1, TK1, MMP13, OR4N2, ENO2, FGF11, FOSL1, TIPIN, IFITM10, CLSPN, DNAJC6, MELTF, NMRK1, NEXN
Column: Table_1.xlsx-RAW_data-Unnamed_4
Caption: 244, 245. For an overview of all YAP/TAZ target genes from these studies, see **Supplemental Table 1**  Click here for additional data file

Genes (606): NUP210, MCM3, AKAP12, INHBA, FSTL1, SAE1, HIC2, IFRD2, RAB23, HS3ST3B1, SMG7, SLC25A15, ANKRD28, USP13, AMOTL2, USP1, CIT, HSD3B1, EHD4, CCN1, CREB1, WWC1, SLC25A25, CHORDC1, KIF2C, TEAD4, PTGER4, KRT7, PDLIM2, NAP1L5, RFC3, SMARCA1, NTN4, TTK, CDT1, ZNF680, ZNF738, NR3C2, MRPS34, TAP2, USP39, ITGB5, BUB1B, COL8A1, PHTF1, SNX24, ANLN, SH3RF1, SHB, GRK6, HBB, FAM111B, PASK, PCNA, MATN3, CPNE2, FSCN1, DUT, PKMYT1, THBS1, HABP4, NT5E, CENPL, MAP1B, TMEM54, DOCK5, EXOSC9, CSE1L, ADAMTS1, KIF14, SYDE1, FEN1, PDXK, ASPHD2, KDELR2, ITGB2, AXL, CDKN3, TLCD4, ARHGAP29, PPARA, DHRS13, GTSE1, SAMHD1, PCLAF, MSRB3, ELOVL6, MAP3K20, MND1, FRMD6, ASF1B, NF2, CENPW, SPARC, OGFOD2, PRR11, ACSL3, SFXN2, TUBG1, POC1A, F3, PSRC1, POLA2, CDCA7L, CLSPN, SERTAD4, ORC1, HYOU1, PEG10, STIL, H2AZ1, FBN2, PHGDH, CDCA2, ERI1, LYN, BARD1, EHD1, KCTD14, SIM2, COL4A3, CIBAR1, DLC1, RAPH1, SAMD1, SLC20A1, GJA5, ALPK2, LHFPL6, ZNF655, FRY, SCHIP1, SSX2IP, HMGA2, G2E3, FSTL3, CCNE2, DIAPH3, LONRF3, RAD51C, CEP55, CDCA3, RFC4, PDGFRL, CRIM1, RTN1, RAD51, TMEM171, TACC3, SSR3, ATG7, ZNF496, SFXN1, SERPINE1, TRIB1, TAGLN, POLD1, PTGS2, MMEL1, TMEM97, UBE2J1, PRMT5, RAD51D, CDKN2C, LRR1, HMGA1, RHOT2, MGLL, PSG9, PROSER2, TMEFF2, PARD6A, IBA57, CEP152, MAD2L1, SLC45A3, SH2D5, SPAG1, FOXRED1, PRR16, DNAJC6, DCK, ING3, KRT18, TMEM268, MNS1, NUSAP1, UHRF1, PKP4, TRIM42, HMBS, PARVA, MELK, SPAG5, HSP90B1, PSG5, NAV3, MFAP5, KHDRBS3, CCDC18, GAS2L3, HACD3, ECT2, PVR, CDC20, WDR4, CENPF, POLQ, KIF20A, PARVB, CALU, RRM1, HOXA1, NOCT, RPL39L, COL4A2, ATP6V0A4, TOP3B, TUFT1, GALNT14, TGM2, DFFA, TROAP, SHMT2, GNG11, SACK1D, EMP2, TBC1D24, RBM10, EGFLAM, PSG1, ACYP1, MKI67, NDC1, FMN2, ATAD2, CCND1, OLR1, CEP78, CENPU, SCAF11, FAM3C, GRAMD2B, TBXA2R, FGFR1, CENPH, CBX5, CAMK2N1, CSRP1, KCNK1, TUBB2A, NSD2, SPRED1, ADGRG6, AKT3, CLIC5, LMNB1, DPH2, THSD4, HMGB2, CYB5B, PSIP1, SHCBP1, TRAF7, CDCA8, TYMS, NAV1, FBN1, FAM241B, UGGT2, SMC2, RFT1, PLA2G4A, RIMKLB, TEAD1, MT1F, ZFP36L2, SLC7A11, UGT8, SKP2, SLC44A2, MCAM, CCNB2, FRAS1, TUBB3, PENK, BRIP1, IDH2, RAD51AP1, CDC7, SH3TC1, SMC4, GMNN, PIN1, TPX2, ZDHHC18, RRBP1, MYBL1, SLC1A4, AURKA, FZD1, NIN, SMIM7, TCOF1, BDNF, CAVIN2, SEC22C, KRT8, MCPH1, RBBP7, STMN1, SERPINH1, GALNT3, BRCA2, ELAVL1, GANC, GGH, BLMH, COTL1, SKA3, SAPCD2, STXBP6, CCNA2, DAB2, BIRC5, NKX3-1, RAD54B, FOXM1, AURKB, RHOF, EXPH5, RAD18, KRT34, ATP13A3, PMP22, SGO2, DAW1, CEP128, ZBED2, CIP2A, SPCS3, SZRD1, SLC7A1, NEIL3, ANKRD1, SEC24A, KCTD15, SFRP1, ANKRD2, TIMM10, TNNT2, HMGB3, TFDP1, JPH1, MIS18A, CWC25, H2AX, CMTM7, ACAT2, TOP2A, CCNF, EXO1, RFC5, NASP, SYTL4, TMEFF1, FYN, BORA, NSD1, DEPDC1B, FBXO5, TMPO, DUSP6, ELL2, COLGALT1, DBF4, KIF11, NDE1, BCL2L1, FZD7, ABHD2, CREB3L2, MYADM, BUB1, UQCC2, NUDT15, KNSTRN, NLK, MALT1, MED8, IVD, CDH2, SMCO4, CLN6, ARSJ, CHEK1, TRA2B, UBE2T, PIMREG, CDCA7, PLEC, DEPDC1, MCM6, ETV5, SGCD, CKAP2L, CRY1, KCNT2, LIFR, PRC1, CHST3, FZD5, E2F1, ASPH, PLCB4, EXT1, GLS, SCLY, SNRPB, MAN2A1, STAMBPL1, MCTP2, C9orf40, AFG3L2, CDK6, DGKZ, PLOD2, MTFR2, CCNB1, SUV39H1, LDLRAP1, CENPE, BLM, CENPN, WWC2, ATP1B1, ACOT7, RECQL4, PLPP5, RBM28, STRA6, GCAT, ACTN1, CDC25A, LTBP1, TPD52, FIGNL1, CEP164, AMIGO2, DDX11, DNMT1, TIMELESS, PRSS23, COQ7, AK2, GNAQ, KIF4A, COL12A1, WDR62, SPTLC2, TCF7L1, SLC35B4, LRRC8C, CDC42EP3, LETM2, IQGAP3, FANCD2, OIP5, FAM111A, CENPK, SYNJ2, PSG6, ESPL1, FN1, SETD3, RIMS2, ORC6, TRIP13, FGF2, IGF2BP2, DDAH1, EGR1, FAM107B, CST6, CENPV, SLC16A6, LRP8, NMNAT2, RACGAP1, MCM10, CPAP, SYDE2, EPCAM, SH2D4A, TGFB2, HMMR, PRKACB, CENPA, EPB41L2, WDR18, CKS2, GINS2, CNN3, PCDH7, CTNNAL1, SCARA3, SPDL1, PHF19, HPF1, TRAM2, NARS2, CDC6, CETN3, ODC1, NEK2, BCAP29, CDC25C, WDHD1, BANP, HEG1, KDELR3, GK2, RRM2, ADTRP, PSMD9, USP37, AP4E1, RASSF7, TK1, IGFBP3, DUSP4, SAMD4A, CCN2, ADM, NIPAL3, DDX39A, ARHGEF26, KNL1, NRCAM, PXDN, RASAL2, SNX5, PIERCE2, CTPS1, C1orf52, CCL20, TUBB6, LMNB2, SVEP1, GLDC, KLHL7, LY6E, MCM5, PBK, ZWINT, PALS1, ZNF367, AGFG2, CHML, USP28, MDFIC, WEE1, HYI, CLN8, BAIAP2L1, GINS1, GPR107, SKA1, BRCA1, SLIT2, PIAS2, ASPM, GATA3, NABP1, CEMIP2, APOL2, HELLS, CDH4, MCM2, CFLAR, POLE2, ASAP1, TPM1, PLK4, COL4A1, SERPINE2, MCM7, QSER1, OSBP2, RNASEH2A, DTL, HMGN2, PLK1, E2F7, MYBL2, HEXB, CENPM, BAK1, RFPL2, MRPL12, GCNT1, UGCG, NUP62, PHLDA1, KIF23, FAM219A
Column: Table_1.xlsx-RAW_data-Unnamed_5
Caption: 244, 245. For an overview of all YAP/TAZ target genes from these studies, see **Supplemental Table 1**  Click here for additional data file

Paper: PMC7890025
